Paper: PMC4359805
Gene lists read by software from the paper's tables and supplementary files (Rummagene). Names were converted to human gene symbols, whatever the organism studied; row order is not kept.

Column: BMRI2015-851841.nxml--Biological_marker
Genes (5): ALCAM ALDH1A1 CD24 CD44 PROM1
